Paper: PMC13706038
Source: Rummagene, which extracts columns of genes from supplementary tables. Genes are given as human symbols even where the study used another organism, and not in the table's order.

Column: v1.xml-Table_3-Profile; v1.xml-Table_4-Profile_Group
Genes (6): C2, C3, C4A, C5, C6, C7
